Paper: PMC8106864
Gene lists read by software from the paper's tables and supplementary files (Rummagene). Names were converted to human gene symbols, whatever the organism studied; row order is not kept.

Column: 12920_2021_Article_962.nxml--Proteins
Caption: was less than 0.05. The detailed information of these proteins were presented in Table **2**  List of the 80 differential expressed proteins in PCOS patients plasmaH2BH2ASPTBSLC4A1H4RPLP0ERN1PRDX6IGLL5CATHPALADNYNRINIGHG1PRDX1PRDX2ALDOBBLVRBCA2RCN1PGK1FN1PRG4GSTO1VWFNELFAPLXDC2SLC3A2LUMATRNC4BPBF2SELLGSNCHL1PLTPGP1BAMMP2DSG2IL1RAPRNASE1PF4THBS1LRP1PON3CLEC3BC7CACNA2D1APPCNTN1OLFM1IL6STFGAGP5ASPSCR1BST1LAMP2FUCA1HERC6TFRCAZGP1TTNSERPINA1APODSELPADIPOQAMY1AAOC3CRISP3ANTXR2PEAR1IGFBP2HSPA1ATLT-1CD9PLEKTAGLN2NCAM2ZYXKSR1
Genes (77): ADIPOQ, ALAD, ALDOB, AMY1A, ANTXR2, AOC3, APOD, APP, ASPSCR1, ATRN, AZGP1, BLVRB, BST1, C4BPB, C7, CA2, CACNA2D1, CAT, CD9, CHL1, CLEC3B, CNTN1, CRISP3, DSG2, ERN1, F2, FGA, FN1, FUCA1, GP1BA, GP5, GSN, GSTO1, H2BC21, HERC6, HP, HSPA1A, IGFBP2, IGLL5, IL1RAP, IL6ST, KSR1, LAMP2, LRP1, LUM, MMP2, NCAM2, NELFA, NYNRIN, OLFM1, PEAR1, PF4, PGK1, PLEK, PLTP, PLXDC2, PON3, PRDX1, PRDX2, PRDX6, PRG4, RCN1, RNASE1, RPLP0, SELL, SELP, SERPINA1, SLC3A2, SLC4A1, SPTB, TAGLN2, TFRC, THBS1, TREML1, TTN, VWF, ZYX
